Paper: PMC5458230
Source: Rummagene, which extracts columns of genes from supplementary tables. Genes are given as human symbols even where the study used another organism, and not in the table's order.

Column: oncotarget-08-31568.nxml--Gene_s
Caption: of the first experiment by genotyping the 68 SNPs in 199 HAPE patients and **3**  Allele frequencies in cases and controls and odds ratio estimates for HAPE for the replication stageCaseCAMTA1PPAP2BKCNH1EPRSMIA3RASGRP3CCDC88AC4orf6CMBLELL2SLC6A7EIF3BDLGAP2SGK223PREX2KCNV2ANP32BCOL5A1TET1GRID1VWFFAM70BIL4RVAT1LATP2C2LASP1HLFNARFDLGAP1KIAA0427MACROD2TUBA8
Genes (31): CTIF CMBL CCDC88A COL5A1 ATP2C2 NARF DLGAP2 EPRS1 MIA3 CAMTA1 EIF3B GRID1 MACROD2 PLPP3 TMEM255B IL4R ANP32B PRAG1 TUBA8 VWF TET1 VAT1L SLC6A7 KCNV2 DLGAP1 PREX2 HLF LASP1 RASGRP3 ELL2 KCNH1
